Paper: PMC13521827 (part 1 of 2)
Gene lists read by software from the paper's tables and supplementary files (Rummagene). Names were converted to human gene symbols, whatever the organism studied; row order is not kept.

Column: Table3.xlsx-HIV_Dolan_MJ_et_al_2023-Supplementary_Table_S3_Classification_of_microglia_states_depicting_microglia_response_to_HIV-1_infection
Genes (393): ABCB1 ABCC9 ACP7 ADAMTS16 ADAMTS9 ADCY8 ADD2 ADGRD1 ADGRL4 ADH7 AGMO AKR1B1 AKR1D1 ANO1 ANTXR2 ANXA8 APCDD1L ARHGAP15 ARHGAP39 ARPP21 ASTL ATP8B4 ATR AURKA B3GALT5 BCAR3 BIRC3 BIRC5 BMP6 BMPER BNIP3 BNIPL BRI3BP BRINP3 C13orf46 C19orf25 C1QTNF1 C1orf146 CA10 CACNA1E CACNA2D3 CALN1 CAMK2B CAPN15 CCDC112 CCDC154 CCDC178 CCDC200 CCDC85B CCNB1 CCND1 CD200 CD82 CD96 CDC20 CDCA5 CDCA8 CDCP1 CDH4 CDS1 CEL CEP170B CEP72 CERKL CFAP47 CGB5 CHRNA10 CHST2 CHTF18 CIT CKS2 CLDN1 CLIP2 CLVS1 COL13A1 COL17A1 COL4A6 CPA6 CRAMP1 CTU1 CXCL1 CXCL2 CXCL5 CXCL6 CXCL8 CXorf58 DBF4B DDIT4 DEPDC1 DKK1 DLX2 DMBT1 DNAJB6 DNER DOCK3 DOHH DOK3 DPP10 DPYSL2 DSCAM DUSP4 DUSP5 DUSP6 DVL1 DZIP3 EDA EEF1D EFCAB8 EGR1 EHD1 EIF5A ELL ELMO3 EMP1 EPB41L2 EPHA2 EPHA3 EREG ERN1 ESPL1 ESRRB ETV1 ETV5 EXOSC7 FAM110A FAM167A FASN FERMT3 FGD5 FGF5 FJX1 FLT3 FMNL1 FOS FOSL1 FOXD1 FOXP2 FRMD4B FZD8 G2E3 GABRR1 GALNTL6 GATA6 GDPD2 GFI1 GFPT2 GLIS2 GNGT1 GPAT3 GPR3 GRAMD1B GTSE1 HAS2 HBA1 HBA2 HBEGF HCLS1 HJURP HMGA1 HMGA2 HPCAL1 HPSE2 ICAM1 ICOSLG ID1 IDI1 IER2 IER3 IGFN1 IL11 IL1B IL6 IRAK2 IRGQ ITCH ITGA2 KBTBD11 KCNA7 KCNC2 KDM4B KIAA1549L KIF18B KIF2C KIF4A KLF2 KLHL1 KNSTRN KSR2 LDB2 LDLR LIF LMO2 LONRF3 LPCAT1 LRP1B LUZP2 LYPD6B MAFF MAP2K1 MAP2K3 MERTK MFSD2A MGAM MGLL MID1 MPP4 MSANTD1 MT2A MTHFD2L MVD MYEOV MYH15 MYH6 MYH7B MYT1L NAV2 NCEH1 NCLN NEK2 NFKB2 NFKBIE NHERF2 NICOL1 NKX3-1 NLRP6 NOC2L NOC4L NOVA1 NR4A1 NR4A3 NRXN1 NRXN3 NT5E NTM NUAK2 ODC1 ORC5 OVOL2 PAK4 PARD6G PARG PDE10A PGF PHC1 PHKA1 PHLDA1 PHLDB3 PIMREG PITPNC1 PIWIL3 PLAUR PLCB4 PLCH1 PLCL1 PLEKHA2 PLK1 PLK3 PLXNA1 PLXNA4 PNLDC1 POC1A PODXL POLR3G POLR3K POLRMT PPARG PPIF PPP1R12C PRDM8 PREX1 PROZ PSTK PTPRF PTPRJ PTPRT QRICH2 RAB11FIP3 RACGAP1 RANGAP1 RASD2 RBFOX1 RELB RELT RGS4 RNF126 RPL39L SACK1D SAMD11 SAPCD2 SDF2L1 SEMA7A SERPINE1 SERTAD1 SH2B3 SHB SHC3 SHCBP1 SHISA2 SI SIPA1L3 SLC13A3 SLC16A14 SLC16A3 SLC24A3 SLC25A33 SLC25A34 SLC2A14 SLC44A5 SLC9A2 SLCO4A1 SLIT2 SLX9 SMOX SMTN SNPH SORBS1 SOX7 SPC24 SPHK1 SPOCK3 SPON1 SPRED3 SPRY4 SPTBN5 SRGN SRPK2 SSTR1 ST6GAL2 STC1 STX1A SUPT16H SUPT3H SYN3 TACC3 TAF4 TAGLN3 TEAD4 TEDC1 TERT TGM2 THAP3 THOC1 THRA THSD7B TINCR TLX1 TM4SF1 TMEM158 TMEM160 TMEM200A TMEM71 TNFAIP2 TOMM34 TOR4A TPPP TRAF2 TRIM11 TRIM38 TRIP13 TROAP TULP4 UBALD2 UBE2C UBE2S UCN2 UNC13D UNC45B VAV3 VEGFA VEPH1 VPS13A VSTM2A VWCE WASHC4 WDR45B WDR62 WDR77 WNK3 WNT5B WNT7B WWC1 XDH XKR4 ZBTB16 ZC3H18 ZC3H3 ZDHHC11 ZFPM1 ZNF385B ZNF471 ZNF778 ZNF804B ZPLD1

Column: Table3.xlsx-HIV_Dolan_MJ_et_al_2023-Unnamed_1; Table5.xlsx-PolyIC_Dolan_MJ_et_al_2023-Unnamed_1
Genes (425): A2M AAK1 ABCA1 ABCC5 ABCG1 ABHD12 ACAT2 ACP5 ADA2 ADAM28 ADAM9 ADAMDEC1 ADAP2 ADI1 ADORA3 AKAP6 AKR1B1 ALAS1 AMDHD2 ANOS1 ANXA2 ANXA4 ANXA5 ANXA6 AP1B1 AP2A2 APLP2 APOC1 APOE ARID5B ARL4C ARL6IP1 ASAH1 ASAP1 ATF3 ATOX1 ATP1B1 ATP6AP1 ATP6AP2 ATP6V0B ATP6V0D2 ATP6V0E1 ATP6V1B2 ATP6V1C1 ATP6V1D ATP6V1F ATP6V1G1 BCL2A1 BEX3 BLVRB BMP2K BRI3 C1QA C3AR1 C5AR1 C6orf62 CADM1 CALM3 CANX CCL20 CCL3 CCL3L1 CCL4 CCL4L2 CCR1 CD163 CD28 CD36 CD52 CD63 CD68 CD83 CD84 CD9 CDKN1A CDS2 CEBPB CERT1 CHI3L1 CLN8 CLTC CMKLR1 CNRIP1 COXFA4L3 CPEB4 CPVL CREBRF CREG1 CRTAP CRYBB1 CST7 CSTB CTNNB1 CTSA CTSB CTSD CTSL CTSS CTSZ CXCL16 CXCL8 CYB561A3 CYFIP1 CYP27A1 CYSTM1 DAB2 DBI DENND10 DENND2D DHCR7 DMXL2 DNASE2 DOCK4 DUSP4 EEPD1 EIF4A2 ELL2 ELOC ENG EVI2A FABP3 FABP5 FADS1 FAM20C FCGR1A FCGR2A FCGR3A FCGRT FDFT1 FDPS FERMT3 FNDC3B FNIP2 FOLR2 FTH1 FTL FUCA1 GABARAPL1 GABARAPL2 GADD45B GALC GAS7 GATM GCLC GCLM GGA1 GK GLA GLMP GLUL GM2A GNA13 GNB4 GNPDA1 GNS GOLIM4 GPNMB GPR183 GPR34 GPR82 GPX4 GRINA GRN GSR GSTO1 GYPC HAVCR2 HEXA HEXB HIF1A HM13 HMGCR HMGCS1 HMOX1 HNMT HOMER3 HS3ST1 HSD17B14 HSD17B4 HTRA1 HTRA4 ID3 IDH1 IDI1 IER5L IFI30 IGF1 IGF2R IGFBP4 IL4I1 INSIG1 IQGAP2 ISCU ITGAV ITGAX ITM2B KCNAB2 KCNE3 KCTD12 KCTD7 KLHDC8B KLHL24 KLHL6 LACC1 LAMP1 LAMP2 LAPTM4A LGALS1 LGALS3 LGMN LHFPL2 LIMS1 LIPA LITAF LPL LRP1 LRPAP1 LY96 LYSET M6PR MAF MAFB MAP1LC3B MARCKS MBD4 MCOLN1 ME1 MERTK MFSD1 MGAT1 MGAT4A MGST3 MITF MMD MMP14 MNDA MPP1 MRC1 MRPS6 MS4A7 MSMO1 MSR1 MT-ND5 MT2A MTUS1 MYO1E MYO5A MYO9B N4BP2L2 NAGK NAMPT NCEH1 NCOA4 NENF NEU1 NFE2L2 NICOL1 NINJ1 NISCH NOP10 NPC2 NPL NQO1 NRP1 NUAK1 OAT OLR1 OSBPL1A OSTM1 OTOA P2RX4 PABPC4 PDE4DIP PDK4 PEBP1 PECAM1 PGD PHLDA1 PILRA PLA2G15 PLA2G7 PLAUR PLD3 PLEKHB2 PLIN2 PLXDC2 PLXNC1 PLXND1 PMP22 PRDX1 PRKAR1A PRNP PRXL2A PSAP PTCRA PYGL QKI RAB13 RAB1A RAB20 RAB31 RAB42 RALA RAP2B RASGRP3 RASSF4 RDH11 RENBP RGCC RGL1 RGS1 RHOQ RIT1 RNASE1 RNASE2 RNASE6 RNF13 RNF149 RRAGC RRAGD RTN4 SAMSN1 SAT1 SC5D SCARB2 SCD SDC2 SDCBP SDS SEC22B SELENOP SERINC1 SERPINB6 SERPINF1 SERPINI1 SEZ6L2 SGK1 SGPL1 SGTB SH3PXD2A SIGLEC1 SIRPA SLAMF7 SLAMF8 SLC11A1 SLC11A2 SLC15A3 SLC16A10 SLC17A5 SLC36A1 SLC37A2 SLC38A6 SLC39A1 SLC40A1 SLC5A3 SLC7A8 SLCO2B1 SMIM30 SMPDL3A SMS SMYD3 SNCA SNX24 SNX27 SNX6 SOAT1 SOD2 SORL1 SPART SPP1 SQLE SQSTM1 SRGN STAB1 STARD4 SUCNR1 TALDO1 TBC1D4 TCEAL9 TFRC TGFBI TGFBR1 TGFBR2 TIMP2 TIMP3 TKT TLR2 TLR4 TMEM123 TMEM144 TMEM70 TMEM97 TNFAIP2 TNFRSF14 TNFRSF1B TP53INP1 TPD52L2 TPP1 TPST2 TRDN TREM2 TSPAN4 TTYH3 TUBA1A TXN TXNRD1 UBA6 UBASH3B UBL3 UGCG UQCRB USP53 VAT1 VEGFB VSIG4 WARS1 WBP2 WDR26 WSB1 WWP1 ZC3H12C ZEB2 ZFAND5 ZFYVE16 ZMAT3

Column: Table3.xlsx-HIV_Dolan_MJ_et_al_2023-Unnamed_2
Genes (13): AKR1B1 CXCL8 DUSP4 FERMT3 IDI1 MERTK MT2A NCEH1 NICOL1 PHLDA1 PLAUR SRGN TNFAIP2

Column: Table3.xlsx-HIV_Dolan_MJ_et_al_2023-Unnamed_5
Genes (45): AURKA BIRC5 BRI3BP CCDC85B CCNB1 CDC20 CDCA5 CDCA8 CIT CKS2 DEPDC1 EIF5A ESPL1 G2E3 GTSE1 HJURP HMGA1 ID1 IDI1 KIF18B KIF2C KIF4A KNSTRN NEK2 ODC1 PLK1 POC1A POLR3K RACGAP1 RANGAP1 RPL39L SACK1D SAPCD2 SDF2L1 SHCBP1 SPC24 SUPT16H TACC3 TMEM160 TMEM71 TRIP13 TROAP UBALD2 UBE2C UBE2S

Column: Table3.xlsx-HIV_Dolan_MJ_et_al_2023-Unnamed_8
Genes (7): CHST2 EHD1 EIF5A GPAT3 IL1B PHLDA1 SRGN

Column: Table3.xlsx-HIV_Dolan_MJ_et_al_2023-Unnamed_10; Table5.xlsx-PolyIC_Dolan_MJ_et_al_2023-Unnamed_10
Genes (148): ACAT2 ACY3 ADAP2 AGR2 ANP32B ANXA2 APOC1 APOE ASAH1 ATP2B1 BASP1 BIN1 BST2 C12orf75 C1QA C1QB C1QC C3 CBX3 CCL3 CCL4 CCND1 CD14 CD163 CD1C CD207 CD33 CD63 CD74 CDK1 CENPF CIITA CKLF CLEC10A CLEC11A CMKLR1 CRYBB1 CSF2RA CTSB CTSD CTSH CX3CR1 CYBB CYP1B1 DAB2 DEK DHCR24 DUT FABP5 FADS1 FCER1A FCGBP FCGR1A FCGR3A FCGRT FDFT1 FDPS FSCN1 FTH1 FTL FXYD5 GATM GPNMB H4C3 HERPUD1 HLA-DMA HMGB2 HMGCS1 HMGN2 HMOX1 ID2 ID3 IDH1 IDI1 IFI6 IGF1 IGFBP4 INSIG1 ITGAM IVNS1ABP JAML JUND LCP1 LGALS3 LITAF LMO4 LTB MAF MKI67 MMP9 MNDA MSMO1 MT-ATP6 MT-CO2 MT-CO3 MT-CYB MT-ND2 MT-ND3 MT-ND4 MT-ND4L MT-ND5 MTUS1 NISCH NPC2 NRP1 NUSAP1 OLR1 PCLAF PGA5 PHLDA1 PKIB PLA2G7 PLBD1 PLD3 PLSCR1 PPA1 PTMA PTMS RAB42 RBPJ RETN RGS1 RNASE2 RNASET2 RUNX3 S100A9 S100B SCD SERPINB6 SERPINF1 SH3BGRL3 SLC18A2 SLC29A1 SMCO4 SMS SMYD3 SPP1 SQLE SQSTM1 STAB1 SUB1 TMIGD3 TOP2A TPX2 TUBA1A TYMS VSIG4 YWHAH

Column: Table3.xlsx-HIV_Dolan_MJ_et_al_2023-Unnamed_13; Table5.xlsx-PolyIC_Dolan_MJ_et_al_2023-Unnamed_13
Genes (110): ADAR APOC1 APOL6 ASAH1 B2M BST2 C1QA CCL2 CENPF CHMP5 CKB CMPK2 CTSD CTSL DDX60 DDX60L DNAJA1 DRAP1 DTX3L EIF2AK2 EPSTI1 FGL2 GMPR GPNMB H2AZ1 HELZ2 HERC5 HERC6 HLA-B HLA-C HLA-DPA1 HLA-DRB1 HLA-E HMGB2 IFI16 IFI35 IFI44 IFI44L IFI6 IFIH1 IFIT1 IFIT2 IFIT3 IFIT5 IFITM1 IFITM2 IFITM3 IFNA1 IRF7 ISG15 ISG20 LAP3 LGALS9 LY6E MARCKS MNDA MT2A MX1 MX2 NMI NT5C3A OAS1 OAS2 OAS3 OASL PARP14 PARP9 PCLAF PLA2G7 PLSCR1 PML PNPT1 PPM1K PSMB9 PSME2 RABGAP1L RIGI RNF213 RSAD2 RTCB SAMD9 SAMD9L SHFL SHISA5 SIGLEC1 SP110 SSB STAT1 STAT2 STMN1 TENT5A TFEC TIMP1 TMSB10 TNFSF10 TNFSF13B TOP2A TRIM14 TRIM22 TRIM25 TRIM5 TRIM56 TYMP TYMS UBE2L6 UNC93B1 USP18 XAF1 XRN1 ZC3HAV1

Column: Table5.xlsx-PolyIC_Dolan_MJ_et_al_2023-Supplementary_Table_S5_Classification_of_microglia_states_depicting_microglia_response_to_poly_I_C_transfection
Genes (1675): A4GALT ABCB1 ABCC9 ABCD1 ABCG1 ABHD12 ABI3BP ABL2 ABLIM1 ABLIM2 ABTB2 ACAN ACBD7 ACER2 ACO1 ACOT7 ACOX2 ACSL3 ACSL5 ACSM6 ACTA2 ACTG2 ACTN2 ACVR1 ACVR1C ADAM11 ADAM17 ADAMTS16 ADAMTS4 ADAMTS6 ADAMTS9 ADAMTSL4 ADAP1 ADCY10 ADCY2 ADCY7 ADGRF4 ADGRL2 ADGRL4 ADM ADRA1D ADRA2B ADRB2 AEBP2 AEN AFAP1 AFF1 AFM AGBL2 AGBL4 AGRN AIDA AIM2 AIRE AK2 AKAP7 AKR1D1 ALCAM ALDH8A1 AMBP AMER1 AMMECR1 ANGPT1 ANGPTL4 ANGPTL6 ANKFY1 ANKIB1 ANKRD18B ANKRD33B ANKRD37 ANKS1A ANO4 ANPEP ANTXR2 ANXA10 ANXA4 AP1S2 AP3B2 APBB2 APH1B APLN APOBEC3F APOBEC3G APOL1 APOL2 APOL3 APOL4 APOL6 AQP3 ARAP2 ARC AREG ARHGAP20 ARHGAP26 ARHGAP27 ARHGAP30 ARHGEF40 ARID3B ARID5A ARL4A ARL5B ARL9 ARRDC3 ARRDC4 ARSJ ART3 ASAH2B ASAP1 ASPHD2 ASS1 ASTL ATF3 ATL1 ATP10A ATP1B2 ATP23 ATP2B1 ATP2C1 ATP6V1C2 ATP8B4 ATXN7 AVIL AVPI1 AXDND1 AZIN2 B3GALNT1 B3GNT2 B4GALT5 BAALC BACH1 BACH2 BAG1 BAHCC1 BAMBI BANK1 BATF2 BATF3 BAZ1A BBC3 BCAS1 BCL10 BCL2A1 BCL6 BEAN1 BEGAIN BEST3 BFSP2 BICDL1 BID BIRC3 BLTP3A BLZF1 BMAL2 BMP2 BMP8A BMPER BMPR1B BMPR2 BOLA1 BST2 BTBD19 BTC BTG1 BTG2 BTG4 BTN3A1 BTN3A3 C10orf67 C10orf90 C11orf97 C17orf67 C19orf12 C1QTNF1 C1orf21 C1orf54 C21orf91 C2orf66 C2orf78 C3orf38 C3orf52 C4A C4B C4orf33 C4orf54 C5orf15 C6orf132 C6orf141 C8orf34 C9orf152 CA1 CA12 CA13 CA14 CA2 CA3 CA9 CACNA2D1 CACNG8 CADPS CADPS2 CAMK2B CAMK4 CAPSL CARD19 CARMIL1 CASP1 CASP4 CASP7 CASP8 CASZ1 CATSPERD CATSPERG CBLN3 CCDC117 CCDC181 CCDC194 CCDC200 CCDC38 CCDC6 CCDC62 CCDC73 CCDC83 CCL2 CCL20 CCL26 CCL8 CCM2L CCN3 CCN4 CCNA1 CCND1 CCND3 CCNL1 CCNYL1 CD274 CD276 CD34 CD36 CD38 CD44 CD47 CD7 CD70 CD79A CD82 CD83 CDA CDC14A CDC42EP3 CDC42SE2 CDH12 CDH16 CDH5 CDH8 CDH9 CDK17 CDK18 CDK20 CDKL2 CDKL5 CDKN1A CDKN1C CDKN2C CDS1 CDYL2 CEACAM20 CEBPB CEBPD CETP CFAP161 CFAP299 CFAP45 CFAP99 CFH CFHR3 CFLAR CGAS CGNL1 CH25H CHAC1 CHCHD7 CHEK2 CHGA CHMP5 CHRM5 CHRNB2 CHST11 CHST15 CHST8 CHSY1 CHSY3 CIITA CIMAP1B CIMIP2A CLDN1 CLDN16 CLDN23 CLEC20A CLIC4 CLIC5 CLIP2 CLMN CLTB CMPK2 CMYA5 CNIH3 CNP CNTN3 CNTN6 COBLL1 COL14A1 COL17A1 COL21A1 COL25A1 COL26A1 COL4A4 COLEC10 CORO2B CORO7 CP CPA2 CPEB2 CPEB3 CPED1 CPNE5 CPNE8 CPT1A CR1L CREB5 CREBRF CRYBG1 CRYM CSAG2 CSAG3 CSF1 CSF2RA CSRNP1 CSRP3 CSTF3 CTDSP2 CTNNA1 CTNNBL1 CTRB1 CTRB2 CTSV CTSW CTTNBP2NL CX3CL1 CXCL1 CXCL16 CXCL2 CXCL3 CXCL8 CXCL9 CXCR4 CXorf38 CYLD CYP26B1 CYP27B1 CYP2J2 CYP2S1 CYTH1 CYTH4 DAB2IP DALRD3 DAPK2 DCHS1 DCHS2 DCLK3 DCP1A DDIT4 DDO DDX43 DDX60 DDX60L DENND2C DENND3 DENND5A DERL1 DES DGKG DGKH DGKI DGLUCY DHDH DHX58 DIAPH2 DICER1 DIP2B DIPK2A DISP3 DLG3 DLGAP1 DLL1 DLL4 DMD DMRTA2 DMTF1 DNAH2 DNAJB6 DNAJC1 DNAJC15 DNASE2B DNER DNMT3L DNPEP DOCK8 DOK1 DPP4 DRAM1 DSCAML1 DTNA DTNBP1 DTX3L DUOX2 DUSP10 DUSP22 DUSP4 DUSP5 DUSP6 DUSP8 DXO DZIP1L EBF4 ECE1 EDARADD EDIL3 EDN1 EDNRA EFCAB9 EFHD1 EFNA1 EFNB2 EGLN3 EGR1 EGR2 EGR3 EGR4 EHD1 EHD4 EIF2AK2 ELF1 ELF2 ELF4 ELFN1 ELMO2 ELOVL6 ELOVL7 ENC1 ENDOD1 ENOX1 ENPP2 ENPP6 ENTREP1 ENY2 EPAS1 EPB41L3 EPB41L4A EPHA4 EPHA7 EPSTI1 ERAP1 ERBB3 ERBB4 ERC2 EREG ERG ERN1 ERO1B ERRFI1 ESPN ESR2 ESRRG ETNK2 ETS2 ETV3 ETV3L ETV6 ETV7 EXOC3L1 EXOC3L4 EXPH5 EXT1 EZH2 FAM107B FAM111A FAM124A FAM177B FAM222A FAM241A FAM43A FAR2 FAS FBLN5 FBXO39 FBXO6 FCRL6 FEM1C FGD4 FGF14 FGF2 FGF5 FGFR1 FGGY FGR FLI1 FLT4 FMNL1 FMNL2 FMR1 FNDC11 FNDC3A FNIP2 FOS FOXA1 FOXA3 FOXC1 FOXJ1 FOXK1 FOXO1 FRAS1 FREM2 FRMD4B FSD1L FST FUT6 FYB1 FYB2 FYN FZD4 FZD5 FZD8 GAB3 GADD45A GADD45B GADD45G GAL GAL3ST4 GALM GALNT12 GALNT3 GANC GAP43 GAREM1 GARIN1A GARIN1B GARIN5B GATA3 GATA6 GATM GBP1 GBP2 GBP3 GBP4 GBP5 GBP6 GCA GCH1 GCNA GCNT1 GCNT2 GCNT4 GCSAM GIMAP2 GIMAP8 GJC2 GLCCI1 GLI3 GMNC GMPR GNB4 GNG4 GNGT1 GNRH2 GOLGA6A GOLGA8T GOLM1 GPBAR1 GPBP1 GPD1 GPD2 GPM6A GPR132 GPR153 GPR157 GPR160 GPR161 GPR180 GPR61 GPR68 GPRC5B GPRIN3 GPX3 GRAMD1B GRAMD1C GRAPL GRB10 GRIA1 GRIA4 GRIK5 GRIN1 GRIP2 GRM2 GSAP GSDMC GSTO2 GTF2B GTPBP1 HAP1 HAPLN3 HAS2 HBEGF HCAR3 HDAC9 HDX HEATR9 HECA HECW1 HELZ2 HEPHL1 HERC5 HERC6 HES1 HES2 HES4 HES7 HEXD HEXIM1 HIF1A HIP1R HIPK2 HIPK3 HIVEP1 HIVEP2 HK2 HLA-DOB HLA-E HLA-F HLX HNF1B HNF4G HOMER1 HORMAD2 HPCA HPN HRK HS3ST3A1 HS3ST3B1 HS6ST3 HSCB HSD17B14 HSH2D HSPA2 HTATIP2 HTR3C HTR7 ICAM1 ICOSLG ID2 IDI1 IDNK IER2 IER3 IER5 IFI16 IFI27 IFI27L1 IFI35 IFI44 IFI44L IFI6 IFIH1 IFIT5 IFITM2 IFNB1 IFNL1 IFNL2 IFNL3 IFNLR1 IGFBP6 IGFBP7 IGSF9 IKBKE IKZF2 IL10RA IL11 IL12RB2 IL15 IL15RA IL16 IL18R1 IL18RAP IL1A IL1B IL1R1 IL1R2 IL1RAPL2 IL1RN IL22RA1 IL23A IL27 IL32 IL33 IL34 IL36R IL4I1 IL6 IL6ST IL7 IL7R ING1 INKA1 INSL6 INTS6L IPCEF1 IQCJ-SCHIP1 IQCN IQGAP2 IRAK2 IRF2 IRF2BP2 IRF2BPL IRF5 IRF7 IRF9 IRGM IRS2 IRX3 ISG15 ISG20 ITGA2 ITGA9 ITGAL ITGB8 ITK ITPK1 ITPR2 ITPRIP JADE2 JAK2 JAZF1 JMY JUN KALRN KANK3 KCNB1 KCNG3 KCNIP1 KCNJ15 KCNJ2 KCNJ9 KCNMB3 KCNN1 KCNN3 KCNQ4 KCNQ5 KCNS3 KCNT2 KCNV1 KCTD12 KCTD8 KDM6A KDM7A KIAA1217 KIAA1755 KIF5C KITLG KLF13 KLF2 KLF3 KLF4 KLF6 KLF9 KLLN KPNA7 KRT17 KRTCAP3 KYNU L2HGDH LACTB LAG3 LAMA1 LAMA3 LAMP3 LAP3 LAT2 LAYN LBHD1 LCTL LDAF1 LEF1 LETM2 LGALS8 LGALS9 LGMN LHFPL1 LHFPL6 LHX9 LIF LIMD1 LIN52 LIN7A LINGO1 LIPA LIPG LITAF LMO2 LMOD2 LNPEP LONRF3 LOXL3 LPIN2 LRCH1 LRCH2 LRFN5 LRIG3 LRP1B LRP2 LRRC49 LRRC4C LRRC66 LRRC75A LRRFIP2 LRRK1 LYL1 LYN LYPD5 LYRM1 LYSMD2 M1AP MACC1 MACF1 MAFA MAFB MAFF MAL2 MAML3 MAN1A1 MAP1S MAP2 MAP3K13 MAP3K14 MAP3K8 MAP4K4 MAPK8IP2 MAPRE2 MAPT MAST4 MASTL MATN1 MATN4 MB MB21D2 MBD3L1 MBOAT1 MCF2L2 MCL1 MCTP2 MCUB MDGA1 MED12L MED13L MEF2C MEFV MEIS1 MERTK METRNL METTL23 MFHAS1 MFSD12 MFSD2A MGAT5 MICB MICOS10 MID2 MIER3 MIIP MILR1 MISP MLKL MLLT3 MMAA MMP11 MMP12 MMP25 MNT MOB3B MOGAT1 MOV10 MREG MSH4 MSR1 MSX1 MT1M MT2A MTMR11 MTNR1B MTURN MUC7 MX1 MX2 MXD1 MXI1 MXRA5 MYB MYCBP2 MYCL MYD88 MYEOV MYL4 MYLK3 MYO10 MYO16 MYO1A MYO1E MYO1G MYO7B MYRFL MYT1 N4BP2L1 NAB2 NAMPT NANOS1 NAV2 NCALD NCEH1 NCKAP5 NCOA3 NCOA7 NDRG1 NDRG2 NECTIN2 NEDD1 NEK7 NELFE NELL1 NEURL3 NFATC1 NFE2L3 NFIB NFIL3 NFKB1 NFKB2 NFKBIA NFKBIE NFKBIZ NHSL2 NHSL3 NINJ1 NIPA1 NKAIN1 NKX3-1 NLK NLRC5 NLRP5 NMD3 NME9 NMI NOCT NOD1 NOL12 NOL4 NOTCH1 NPAS2 NPAS3 NPFFR1 NPPC NPTX1 NR2F1 NR3C1 NR3C2 NR4A1 NR4A2 NR4A3 NR5A2 NRARP NRCAM NRG1 NRG2 NRIP1 NRK NRP2 NSG1 NT5C1B-RDH14 NT5C3A NTN1 NTN4 NTNG2 NUAK2 NUB1 NUDCD1 NUDT6 NUP210L NUP93 NWD1 NXPH3 NYAP2 OAS1 OASL OGFR OLAH OLR1 OPHN1 OPRD1 OPRPN OPTN OR2B2 OR2B6 OSBPL10 OSER1 OSR2 OTUD1 OTUD4 P2RX7 P3H2 PAK3 PANX1 PARD3 PARP10 PARP12 PARP14 PARP15 PARP8 PARP9 PATL1 PATL2 PAX5 PCDH11Y PCDH17 PCDH7 PCDH9 PCED1A PCF11 PCGF5 PDCD1LG2 PDE4B PDGFA PDGFRL PDP1 PDZD2 PEBP4 PELI1 PERM1 PGAP1 PGBD5 PGF PGR PHACTR1 PHACTR4 PHF11 PHLDA1 PHLDB2 PHYHIP PICALM PID1 PIK3AP1 PIK3R1 PIK3R3 PITPNC1 PITX1 PITX3 PIWIL2 PKD1L1 PKDCC PKHD1L1 PLA1A PLA2G4A PLA2G4C PLAC8 PLAUR PLCB1 PLCB4 PLCG2 PLEKHA4 PLEKHA6 PLEKHF1 PLEKHF2 PLEKHH2 PLEKHN1 PLK3 PLPPR3 PLS3 PLSCR1 PLSCR2 PLSCR4 PLXNA2 PLXNA4 PLXNC1 PMAIP1 PML PNMA2 PNP PNPT1 PNRC1 POLN POM121L2 POPDC2 POU2F2 POU2F3 POU3F1 PPA1 PPFIA2 PPM1E PPM1J PPM1K PPP1R10 PPP1R15A PPP1R18 PPP1R36 PPP2R2A PPP2R2B PPP2R2C PPP3CC PPP4R4 PRDM16 PRDM6 PRDM8 PRKCD PRKCG PRKCH PRKD1 PRKD2 PRKX PRLR PRMT2IP PRODH2 PROSER2 PRR16 PRR20G PRRG4 PRRX2 PRSS23 PRUNE2 PSD PSD3 PSEN1 PSMB10 PSMB9 PSME2 PTCHD1 PTCHD4 PTGDR PTGER2 PTGS2 PTK2B PTN PTPN6 PTPRA PTPRD PTPRK PTPRQ PTPRZ1 PUS7 PWWP2B PXT1 QRFP R3HDML RAB12 RAB26 RAB27B RAB38 RAB39A RAB44 RAB8B RAB9A RAD9A RAET1L RAG1 RALA RALYL RANBP3L RAP2B RASA2 RASD1 RASEF RASGRP3 RASL11A RASSF3 RASSF5 RBCK1 RBM38 RBM43 RBM47 RBMS2 RBPJL RCAN1 RCOR1 REC114 REC8 REDIC1 RELA RELB REM2 RET RETREG1 REV3L RFK RFPL4A RFTN1 RFTN2 RGMA RGMB RGS10 RGS16 RGS20 RGS9 RHBDF2 RHBDL2 RHCG RHEBL1 RHOB RHOJ RICTOR RIGI RILP RIMBP2 RIMS2 RIPK1 RIPK2 RIPOR2 RIPOR3 RMI2 RNASE9 RND1 RND3 RNF114 RNF122 RNF149 RNF151 RNF152 RNF19A RNF19B RNF223 RNF24 ROBO1 ROBO3 ROBO4 RORB RP1L1 RP2 RPL3L RPP38 RPS27 RPS6KA5 RPS6KC1 RRAD RSAD2 RSPO2 RTL9 RTN4R RTP4 RUBCN RUFY4 RUNX1T1 RUNX3 RXFP1 RYBP RYR2 S100A14 S1PR3 SACK1B SACK1E SAMD3 SAMD4A SAMD9 SAMD9L SAMHD1 SAMSN1 SAR1A SAT1 SAV1 SCAMP1 SCARB2 SCARF1 SCG3 SCIN SCLT1 SCML1 SCN3B SCUBE2 SDC3 SDC4 SDK2 SDR42E2 SECTM1 SEMA3A SEMA3D SEMA4A SEMA5A SERINC2 SERPINB2 SERPINB9 SERPINE2 SERPINE3 SERPING1 SERTAD1 SERTAD2 SERTM2 SETX SFR1 SGCA SGMS2 SGPP2 SGSH SH2B3 SH2D5 SH3GL2 SH3KBP1 SH3RF1 SH3RF3 SHC3 SHC4 SHOX2 SHROOM2 SHROOM4 SIAH2 SIDT1 SIM2 SIX1 SIX2 SKIC2 SKIDA1 SLAMF8 SLC10A1 SLC13A5 SLC15A3 SLC16A12 SLC18B1 SLC1A3 SLC22A13 SLC22A15 SLC22A4 SLC25A28 SLC25A37 SLC25A47 SLC26A11 SLC26A8 SLC27A6 SLC2A12 SLC2A13 SLC2A6 SLC30A10 SLC31A2 SLC35F1 SLC37A1 SLC37A3 SLC39A14 SLC39A8 SLC41A2 SLC44A1 SLC60A1 SLC67A1 SLC6A12 SLC6A13 SLC6A15 SLC6A7 SLC6A9 SLC8A1 SLC8A2 SLC9A7 SLC9C1 SLC9C2 SLCO3A1 SLFN5 SLIT2 SMARCA5 SMCHD1 SMCO2 SMOX SMR3B SMTNL1 SMURF1 SMURF2 SNAI1 SNCAIP SNTG1 SNTG2 SNX6 SOAT2 SOBP SOCS3 SOD2 SORBS1 SORD SOWAHC SOX13 SOX4 SOX5 SP100 SP110 SP140L SP6 SP8 SPAG1 SPAG9 SPATA16 SPATS2L SPEF2 SPHKAP SPINK4 SPMIP2 SPOCK1 SPOCK3 SPOP SPRED2 SPRY2 SPRY4 SPSB1 SPTA1 SPTBN4 SPTBN5 SPTLC2 SQOR SRGAP2 SRGAP2C SRGAP3 SRMS SRPK2 SRPX2 SRRM3 SRSF12 ST3GAL2 ST6GAL1 ST6GALNAC2 ST8SIA4 STAMBP STAMBPL1 STAP2 STARD13 STARD4 STARD5 STAT1 STAT2 STAT4 STAT5A STC1 STIM2 STK10 STK24 STOML1 STX11 STX18 SULF1 SVIL SVOPL SWT1 SYN3 SYNE2 SYNE3 SYNGR4 SYNPO2 SYS1 SYT1 SYTL3 TAC3 TAF4B TAPBP TAPBPL TBC1D1 TBPL2 TBX15 TBX19 TBXAS1 TCAF2 TCF7L1 TCN2 TDRD7 TEC TEKT2 TENT2 TENT4B TENT5A TENT5C TEP1 TERT TESK2 TET3 TEX14 TEX29 TFAP2A TG TGIF1 TGM1 TGM2 THEMIS2 THSD1 THSD7B TICAM1 TIPARP TLDC2 TLE4 TLK2 TLR2 TLR3 TM7SF2 TMCC3 TMEM106A TMEM108 TMEM123 TMEM135 TMEM171 TMEM200A TMEM200B TMEM212 TMEM219 TMEM220 TMEM229B TMEM236 TMEM239 TMEM255B TMEM40 TMEM47 TMEM51 TMEM54 TMEM74 TMTC1 TMTC2 TNFAIP2 TNFAIP3 TNFAIP6 TNFAIP8 TNFRSF10A TNFRSF10B TNFRSF10D TNFRSF11B TNFRSF14 TNFRSF1B TNFRSF8 TNFRSF9 TNFSF10 TNFSF13B TNFSF14 TNFSF15 TNFSF9 TNIP1 TNIP3 TNN TNXB TOP1 TOR3A TP63 TPK1 TRAF1 TRAF3IP2 TRAFD1 TRANK1 TRAPPC3L TRIB1 TRIM14 TRIM21 TRIM24 TRIM25 TRIM26 TRIM36 TRIM38 TRIM5 TRIM56 TRIM59 TRIM69 TRNP1 TRPC3 TRPC4 TRPV2 TSHZ3 TSKU TSLP TSSK3 TTC28 TTC33 TTC39A TTC39B TUBA8 TULP2 TUT1 TWIST1 TXK TXNIP TXNL4B TYMP TYSND1 UBA7 UBE2L6 UBE2S UBN2 ULBP1 UNC5C UNC93B1 UPK1B URGCP-MRPS24 USF1 USP15 USP18 USP42 USP43 UXS1 VAMP1 VAMP5 VANGL2 VCAM1 VEGFA VEGFC VILL VPS37B VPS9D1 VRK2 VSTM5 VTCN1 WASHC4 WDFY2 WDR25 WDR86 WFDC3 WFDC5 WHAMM WHR1 WNT2B WNT4 WNT9A WT1 XAF1 XBP1 XDH XIRP1 XKR7 XPA XPR1 XRN1 YEATS2 YPEL2 ZAR1L ZBED5 ZBTB32 ZBTB43 ZBTB46 ZC3H12A ZC3HAV1 ZCCHC12 ZCCHC2 ZDHHC14 ZDHHC23 ZEB2 ZFP36 ZFP36L1 ZFP36L2 ZFPM2 ZFYVE26 ZFYVE28 ZMYND15 ZNF107 ZNF267 ZNF277 ZNF296 ZNF367 ZNF382 ZNF385B ZNF385C ZNF462 ZNF516 ZNF536 ZNF541 ZNF579 ZNF583 ZNF618 ZNF622 ZNF697 ZNF704 ZNF710 ZNF804A ZNFX1 ZNRF2 ZPLD1 ZRSR2 ZSCAN31 ZSWIM4 ZSWIM6
